Paper: PMC8222224
Gene lists read by software from the paper's tables and supplementary files (Rummagene). Names were converted to human gene symbols, whatever the organism studied; row order is not kept.

Column: 41467_2021_24164_MOESM10_ESM.xlsx-Table_S18-Supplementary_Table_18_Pathways_and_genes_used_for_ssGSEA_analyses
Caption: Dataset 18
Genes (6): HLA-B, HLA-C, HLA-A, B2M, TAP2, TAP1

Column: 41467_2021_24164_MOESM10_ESM.xlsx-Table_S18-Unnamed_1
Caption: Dataset 18
Genes (62): IL7R, DSC1, GNLY, PTPRCAP, GZMA, PTGDR, PIK3IP1, LEF1, CD247, CD8A, KLRD1, CD7, DPP4, LAG3, LCK, PVRIG, FCMR, CD6, MAP9, CCL5, LIME1, KLRB1, CST7, SIRPG, CD96, NKG7, CD3D, KLRC4, GPR171, GZMM, BCL11B, GRAP2, CRTAM, CTSW, CD8B, CD2, DUSP2, PRF1, ICOS, GZMH, NCR3, ITK, CD27, KLRC3, TCF7, LY9, LTB, RASA3, GZMK, KLRF1, SH2D1A, GZMB, ZAP70, NCOR2, KLRK1, CD69, MAP4K1, CD3E, TRAT1, FLT3LG, UBASH3A, CD3G

Column: 41467_2021_24164_MOESM10_ESM.xlsx-Table_S18-Unnamed_2
Caption: Dataset 18
Genes (141): IFI30, IL4R, RNASE6, CD247, FLI1, WIPF1, ARHGAP15, PTGER4, NCF2, CLEC4A, BIN2, GZMB, NCF4, PTGER2, CD302, EMP3, TYROBP, HCK, AOAH, LAPTM5, PRF1, EVI2B, IL32, SAMHD1, ADAM8, GBP1, MFSD1, HLA-DPB1, MYO1F, RHOH, GNLY, RAB27A, TNFAIP3, ZAP70, IL18RAP, GIMAP6, CD27, LILRB1, NFKBIA, ALOX5AP, LST1, LY96, RHOG, IL7R, HCLS1, CCL5, ADCY7, SELL, ARHGDIB, GZMK, TAP1, HLA-DPA1, NKG7, LGALS9, CD69, GMFG, ITGA4, LCK, MICAL1, IKZF1, VNN2, GBP2, CD300A, SELPLG, LCP2, PSTPIP1, S100A8, PLEK, FGL2, CASP1, CD2, CD53, TPP1, NCKAP1L, CCDC69, SH2B3, PVRIG, LSP1, LPXN, KLRB1, CD74, SLA, RASSF2, VAV1, PTPRCAP, TGFB1, HLA-B, CD3D, TNFRSF1B, KLRK1, HLA-DRA, HLA-G, IL2RG, ARHGEF6, ITK, LILRB2, GLRX, BCL2A1, GPR65, CORO1A, FCER1G, S100A9, ITGAL, IL2RB, MSN, CYBB, IRF8, CTSS, SRGN, CLEC2B, ITGB2, P2RY14, TPST2, CD37, CCR7, GZMH, CSTA, FGR, GMIP, IL10RA, PTPRC, CST7, LYZ, GIMAP4, RABGAP1L, RGS1, TRAF3IP3, MAFB, HLA-F, PTPRE, MNDA, FYB1, HLA-DMA, DOCK2, LAIR1, CD52, LTB, HLA-E, TCIRG1, RAC2, CD48

Column: 41467_2021_24164_MOESM10_ESM.xlsx-Table_S18-Unnamed_3
Caption: Dataset 18
Genes (25): KIF5C, BEX1, CRMP1, SYT4, TFF3, ASCL1, KIF1A, RUNDC3A, SEZ6, SYN1, CELF3, TMSB15A, CHGB, SYP, TLCD3B, MYT1, INSM1, CHGA, SH3GL2, RTN1, SCG3, BSN, SYT11, TMSB15B, TAGLN3

Column: 41467_2021_24164_MOESM10_ESM.xlsx-Table_S18-Unnamed_4
Caption: Dataset 18
Genes (21): IFITM2, SLC16A5, YAP1, ANXA1, PLAU, S100A10, ABCC3, PTGES, S100A16, TACSTD2, CAV2, RAB27B, EMP1, ITGB4, IFITM3, CAV1, LGALS3, MYOF, EPHA2, AHNAK, CCN1

Column: 41467_2021_24164_MOESM10_ESM.xlsx-Table_S18-Unnamed_5
Caption: Dataset 18
Genes (32): FZD5, APH1A, PSENEN, SAP30, KAT2A, NOTCH1, MAML2, DTX1, RBX1, SKP1, PRKCA, ST3GAL6, NOTCH2, FBXW11, HES1, NOTCH3, DTX2, DTX4, HEYL, TCF7L2, FZD1, DLL1, PSEN2, ARRB1, LFNG, FZD7, WNT5A, PPARD, JAG1, CCND1, CUL1, WNT2

Column: 41467_2021_24164_MOESM10_ESM.xlsx-Table_S18-Unnamed_6
Caption: Dataset 18
Genes (12): VNN2, TRAF3IP3, ZAP70, WNT2, WIPF1, TPST2, TYROBP, YAP1, WNT5A, VAV1, TPP1, TNFRSF1B
